Paper: PMC6672028
Source: Rummagene, which extracts columns of genes from supplementary tables. Genes are given as human symbols even where the study used another organism, and not in the table's order.

Column: supp_mcs.a004119_Supplemental_Tables.docx-0-Gene
Caption: Supplemental Material
Genes (37): IDH1, TP53, DAGLA, RBM6, RYR2, FAT2, TAGAP, TXNDC16, RECQL, DNMT3A, TGM4, ANAPC1, ITGA10, PDE6A, SP6, PCDHB15, TXNRD1, TCHH, PEX5, HBD, MUC16, CACNA1I, ATRX, C8A, ADGRV1, CCSER1, FDFT1, POLQ, CHI3L2, RHPN2, ARHGAP35, UNC93B1, TRAK1, ATAD1, TRIP13, PWP2, GOLGA6D

Column: supp_mcs.a004119_Supplemental_Tables.docx-1-Gene
Caption: Supplemental Material
Genes (120): MYO6, USP43, ZNF469, FAM47A, FAM174A, SOX4, DLEC1, NBN, CENPE, CDYL, GAPVD1, GRIN2B, DNMT3A, GOLGA6B, SCN4A, IDH1, CCDC40, TXNDC16, TUBGCP5, PEX5, SPDYE1, TYMP, MUC19, ZFP91, SAMD1, ZNF729, ZPBP2, PKD1, PWP2, PDE6A, RAI1, PRDM11, CARD14, CDH23, CCDC183, MEIS1, C6orf163, UBTF, PRAMEF11, DPY19L1, AKAP9, ZNF546, IL6ST, LRWD1, TSHZ2, MT1M, CARS2, FMR1, DNAH12, HRCT1, ANAPC1, HBD, ATAD1, PLGRKT, PCMTD1, AHNAK2, ANK3, PGAP2, C8A, OR2T34, FAT2, OR9G4, DGKD, FRY, GPR27, GGT1, RNF40, EVPL, GOLGA8K, NFRKB, CHI3L2, HSPA4L, PRR14L, MUC2, KCNMA1, OR10A5, ATRX, KRTAP1-1, MBIP, TP53, DRC10, DNAI2, DHX9, DMKN, METAP2, SETD1A, SMTN, JMJD1C, OCM, RAB36, GNB2, FAT1, CLTRN, NRBP2, DYTN, ZAN, C10orf53, LAMB1, ITGA10, CACNA1I, TMEM121B, DAGLA, PRDM9, CARMIL1, ADARB2, MAML3, FERMT1, MYO7A, NBPF1, PTPRB, CCSER1, PKD1L2, OR10A2, MACF1, ABHD16A, FARS2, PMS2, PABPC1, TAGAP, B3GNT4
